Gene lists read by software from the paper's tables and supplementary files (Rummagene). Names were converted to human gene symbols, whatever the organism studied; row order is not kept.

Genes (8): C12orf57, C2, C3, C4A, C5, C6, C7, C9
Column: RA-015-D4RA04760E.nxml-Table_2-No

Paper: PMC11995261
